Paper: PMC6331789
Source: Rummagene, which extracts columns of genes from supplementary tables. Genes are given as human symbols even where the study used another organism, and not in the table's order.

Column: molecules-20-18907.nxml--TAS2R_Referenced_Agonists
Caption: on transfected cells. The complete list of compounds used as references is reported in **Table 3**  List of TAS2Rs receptors and reference compounds used as agonistsReceptorTAS2R1TAS2R3TAS2R4TAS2R5TAS2R7TAS2R8TAS2R9TAS2R10TAS2R13TAS2R14TAS2R16TAS2R38TAS2R39TAS2R40TAS2R43TAS2R44TAS2R46TAS2R47TAS2R49TAS2R50
Genes (20): TAS2R9, TAS2R14, TAS2R4, TAS2R46, TAS2R7, TAS2R1, TAS2R3, TAS2R30, TAS2R43, TAS2R31, TAS2R13, TAS2R39, TAS2R50, TAS2R38, TAS2R20, TAS2R16, TAS2R5, TAS2R8, TAS2R10, TAS2R40
